Source: Rummagene, which extracts columns of genes from supplementary tables. Genes are given as human symbols even where the study used another organism, and not in the table's order.

Genes (6): C2 C3 C4A C5 C6 C7
Column: jo3c02069.nxml--catalyst

Paper: PMC10777414
